Paper: PMC8880056
Source: Rummagene, which extracts columns of genes from supplementary tables. Genes are given as human symbols even where the study used another organism, and not in the table's order.

Column: pharmaceuticals-15-00158.nxml--Ensemble_Gene_ID
Caption: ≤ −3.5, a p-value ≤ 0.00005, and a q-value ≤ 0.0044 is presented in **Table 4**  List of the top 20 downregulated genes with foldchange ≤−3.5, a p-value ≤ 0.00005 and a q-value ≤ 0.0044ENSG00000005381ENSG00000057704ENSG00000086548ENSG00000090924ENSG00000105388ENSG00000106070ENSG00000108654ENSG00000110619ENSG00000118113ENSG00000121057ENSG00000133069ENSG00000133742ENSG00000159640ENSG00000163435ENSG00000166793ENSG00000173391ENSG00000177084ENSG00000183258ENSG00000264813ENSG00000267881
Genes (18): ACE, AKAP1, CA1, CARS1, CEACAM5, CEACAM6, DDX41, DDX5, ELF3, GRB10, MMP8, MPO, OLR1, PLEKHG2, POLE, TMCC2, TMCC3, YPEL4
